Paper: PMC9606020
Gene lists read by software from the paper's tables and supplementary files (Rummagene). Names were converted to human gene symbols, whatever the organism studied; row order is not kept.

Column: 41467_2022_33946_MOESM7_ESM.xlsx-Supplementary_Data_4-Supplementary_Data_4_TF-target_regulatory_network_and_enriched_pathways; 41467_2022_33946_MOESM12_ESM.xlsx-Fig_4b-Fig_4b_Significant_KEGG_pathways_enriched_by_mRNAs_in_the_TF-target_regulatory_network; 41467_2022_33946_MOESM12_ESM.xlsx-Supplementary_Fig_3c-Unnamed_1
Caption: TFs are crucial regulators of gene expression. We found that 9**4**  Data 4
Genes (78): AR ATF2 BACH2 BARX1 BATF CDK8 CEBPA CLOCK COL11A2 DLX1 DLX5 E2F2 EBF2 EFNA2 EHF ELF1 ELK3 EN1 EOMES ESR1 ETV3 ETV4 FGF2 FOSL1 FOXA2 FOXA3 FOXH1 FOXJ1 FOXL1 FOXP2 GATA3 GATA5 GTF2A1 GTF2I HDX HMGA2 HNF4G HOXA10 HOXA2 HOXB13 HOXD13 IRX6 KLF8 MSX1 MYB MYBL2 MYCN NFATC2 NFIC NKX3-2 NR1I3 NR3C2 NR5A1 OTX1 OVOL1 PDX1 PGR PITX1 POU2AF1 PPARGC1A PROX1 PRRX2 RBL1 REL REST RORC RUNX1T1 SOX10 SOX15 SOX5 SPDEF TF TFAP2A TLX1 TWIST1 YY2 ZBTB16 ZKSCAN1

Column: 41467_2022_33946_MOESM7_ESM.xlsx-Supplementary_Data_4-Unnamed_1; 41467_2022_33946_MOESM12_ESM.xlsx-Fig_4b-Unnamed_1; 41467_2022_33946_MOESM12_ESM.xlsx-Supplementary_Fig_3c-Supplementary_Fig_3c_TF-target_regulatory_networks_of_9_significantly_enriched_KEGG_pathways
Caption: TFs are crucial regulators of gene expression. We found that 9**4**  Data 4
Genes (231): ACVR1C ADCY2 ADCY5 ADORA1 ADRA1A ADRA2A ADRA2C AGTR1 AMH ATF2 ATP1A2 AVPR1A BCL2 BMP3 BMP8B BMPR1B C3 CACNA1A CACNA1D CACNA1H CALML3 CASQ1 CCK CCL15 CCL17 CCL19 CCL21 CCL25 CCR2 CCR4 CD2 CD226 CD274 CD38 CD8B CDH15 CDH3 CDH4 CHRNA3 CHRNA7 CHRNB4 CLDN11 CLDN18 CLDN2 CLDN3 CLDN5 CLDN6 CLDN9 CNGA1 CNR1 CNTN1 COL1A1 COL2A1 COL4A3 COL4A4 COL4A5 COL4A6 COMP CREB3L3 CSF1 CSF2RA CTNND2 CXCL1 CXCL10 CXCL13 CXCL17 CXCL5 CXCL6 CXCL9 CXCR5 CXXC4 CYSLTR2 DAAM1 DKK1 DRD4 EDN2 EDNRB EFNA2 EFNA3 EGFR EIF4EBP1 ERBB4 FGF10 FGF5 FGF7 FGFR3 FGFR4 FOSL1 FPR1 FPR2 FPR3 FREM1 FREM2 FXYD2 FZD10 FZD9 GABBR2 GABRB2 GABRD GABRP GDF10 GDF6 GLRB GNA11 GNAL GNG4 GRIA1 GRIN1 GRIN2A GRIN2D GRIN3B GRPR GTF2I HLA-DQA1 HLA-DQA2 IBSP IGF1 IGF2 IL12RB2 IL17B IL17RE IL1R1 IL1R2 IL20RA IL20RB IL2RG IL33 IL6R IL6ST IL7 IL7R IRS1 ITGA10 ITGA8 ITGB3 ITGB6 ITGB8 ITPKA ITPR1 KCNMB1 KISS1 KIT L1CAM LAMA3 LEPR LIFR LTB MAPK8 MEF2B MMP7 MYB MYLK NCAM1 NCAM2 NEGR1 NFATC2 NKD2 NLGN1 NMB NOTUM NPFF NPW NPY1R NRCAM NRXN1 NRXN3 NTNG1 NTRK2 NTS NTSR1 OSMR P2RX1 P2RX7 P2RY1 P2RY10 P2RY11 PDCD1LG2 PDE1C PDE3A PDE5A PGF PHKG1 PIK3CG PLN PPP2R2C PRKCB PRKG1 PRSS3 PTGER1 PTGER3 PTPRC RAC2 ROCK2 ROR1 RSPO3 RSPO4 RYR3 SCTR SDC1 SFRP1 SFRP2 SFRP4 SFRP5 SGK2 SLURP1 SPP1 SV2B TAC1 TCL1A TGFBR2 THBS4 TNFRSF10A TNFRSF11B TNFRSF17 TNFRSF18 TNFRSF4 TNFRSF6B TNFRSF9 TNFSF13B TNFSF15 TNFSF8 TNNC1 TNNC2 TSPO UCN VEGFA VTCN1 WNT3 WNT7A WNT7B WNT9A

Column: 41467_2022_33946_MOESM6_ESM.xlsx-Supplementary_Data_3-Unnamed_1; 41467_2022_33946_MOESM12_ESM.xlsx-Fig_4a-Unnamed_1; 41467_2022_33946_MOESM12_ESM.xlsx-Supplementary_Fig_3a-Supplementary_Fig_3a_miRNA-target_regulatory_networks_of_10_significantly_enriched_KEGG_pathways
Caption: To further understand the regulatory network in autophagy, we identified **3**  Data 3
Genes (136): ADCY5 ADRA2A AGTR1 ATF2 ATP1A2 AVPR1A BCL2 BIRC3 BRAF CACNA1A CACNA1D CACNA2D1 CALML3 CASQ1 CD274 CD38 CDH15 CHRNA7 CLDN11 CLDN2 CNGA1 CNTN1 COL1A1 COL2A1 COL4A3 COL4A4 COL4A5 COL4A6 CSF1 CTNND2 CXXC4 CYSLTR2 DAAM1 DKK1 DUSP2 DUSP4 EDNRB EFNA3 EFNA5 EGFR EPHA2 ERBB4 FGF10 FGF2 FGF5 FGF7 FGFR3 FGFR4 FLNC FOSL1 FRAS1 FREM1 FREM2 FXYD2 FZD9 GNA11 GNAL GRIN2A GRPR GTF2I HLA-DOA HLA-DQA1 IBSP IGF1 IGF2 IL1R1 IL6R IL7 IL7R IRS1 ITGA8 ITGB3 ITGB6 ITGB8 ITPR1 KCNMB1 KIT KSR2 L1CAM LAMA3 MAP3K13 MAP3K2 MAPK8 MAPT MYB MYLK NCAM1 NEGR1 NFATC1 NLGN1 NRCAM NRXN1 NRXN3 NTNG1 NTRK2 OSMR P2RX1 P2RX7 P2RY1 PDCD1 PDE1C PDE3A PGF PIK3CG PLA2G2F PLN PPP2R2C PRKCB PRKG1 PTPN7 PTPRC RAC2 RAP1GAP RAPGEF5 RAPGEF6 RASA1 RASA2 REL ROCK2 ROR1 RPS6KA5 RPS6KA6 RSPO4 SDC1 SFRP1 SFRP2 SPP1 SYK TAOK1 TGFBR2 THBS4 TNNC1 VEGFA WNT3 WNT7A WNT7B

Column: 41467_2022_33946_MOESM9_ESM.xlsx-Supplementary_Data_6-Supplementary_Data_6_The_overlapping_differentially_expressed_genes_of_in_etoposide_rapamycin_vs_etoposide_A375_and_SK-MEL-28
Caption: etoposide + rapamycin. PCA analysis showed that the samples were well clustered (Supplementary Fig. **6**)  Data 6
Genes (260): A2M ABAT ABCA1 ABTB1 ACTBL2 ADAM19 AFF3 AK4 AKR1B1 AKR1C1 AKR1C2 ALDOC ALPK1 ALPK2 ANKEF1 ANXA8 APOBEC3G AREG B3GAT1 BGN BHLHE40 BHLHE41 BIRC3 BMP2 BNIP3 C1S C1orf226 C3AR1 CA9 CADM3 CDCA7 CDS1 CDT1 CHI3L2 CHRNA6 CHST1 CHST15 CIT CLCA2 CNTN1 COL17A1 COL22A1 COL4A4 COXFA4L3 CPA4 CSF2 CSPG5 CST7 CTSF CYB5R2 CYP1A1 DDIT4 DEPP1 DHCR7 DIAPH3 DKK3 DNAH9 DPP4 DRD2 DSC2 DTL E2F2 EEF2 EGF EGR2 ELAPOR1 ENPP2 EPAS1 ESM1 FAM162A FAM20A FAM43A FBXO2 FBXO32 FGF1 FOXF2 FRAS1 FRAT1 FREM1 FREM2 FRG2 FRY FXYD3 FYB1 FZD8 GAS1 GAS6 GDF15 GJA5 GJB1 GLIPR1 GPR155 GPRC5C GRIN2B H1-10 HAUS4 HCN1 HKDC1 HMGA1 HMGB2 HYI IFIT1 IGFN1 INHBA INMT ITGA10 ITGA11 ITGB2 ITIH6 KCNC4 KCNF1 KCNJ12 KLF2 KLK6 LAPTM5 LCTL LDB2 LIPH LOXL4 LTBP1 LUM LURAP1L LYZ LZTS1 MAFF MAP1A MCM5 MCM7 MCRIP1 ME1 MEGF10 MERTK MGAM2 MGP MINDY1 MMP9 MOK MOXD1 MPST MSC MTUS1 MYH15 MYO1G MYRF NAMPT NCALD NECTIN4 NEFL NFIB NIM1K NKD2 NOP53 NPTX2 NRG1 NRN1 NTM NUAK2 OLFML3 OSBP2 OSBPL5 OSMR OTOGL PADI3 PANX2 PCDH7 PCOLCE2 PCSK1 PDE5A PDK1 PDZK1 PGM2L1 PI15 PIK3R3 PLCD4 PLEKHA7 PLOD2 PPDPF PPP2R2B PRKG1 PRRX1 PRSS33 PRSS35 PRUNE2 PTGES PTPRZ1 QPRT RAB30 RASD1 RGS16 RIMKLA RLBP1 RNF152 ROBO2 RPL10 RPL12 RPL13 RPL13A RPL3 RTL1 RTL9 RTN4RL1 S100A3 SAA1 SCD SCIN SDC3 SEMA3E SERPINA3 SERPINB2 SESN3 SFN SH2D1B SLC12A7 SLC12A8 SLC14A1 SLC25A6 SLC7A8 SLITRK2 SNAP25 SNCG SORCS1 SOX18 SPP1 SPRR2D SPSB3 SRPX2 STARD4 SUSD2 SYBU TAFA3 TBC1D8B TCN1 TENT5C TFAP4 TFF3 TGFB1I1 TLE2 TM4SF18 TMEM154 TMEM178B TMEM255A TMEM255B TMEM45A TMTC1 TNFSF14 TREM1 TRHDE TRIM9 TRPM8 TSNARE1 TTLL7 VLDLR VSNL1 YJEFN3 ZNF22 ZNF488 ZNF496 ZNF581 ZNF853 ZP1

Column: 41467_2022_33946_MOESM4_ESM.xlsx-Supplementary_Data_1-Unnamed_1
Caption: we first collected autophagy-related genes from six databases (MSigDB, HADB, HAMDB, ncRDeathDB, THANATOS, and Autophagy)**1**  Data 1
Genes (37): ATG10 ATG12 ATG13 ATG14 ATG16L1 ATG2A ATG2B ATG3 ATG4A ATG4B ATG4C ATG4D ATG5 ATG7 ATG9A BCL2 BECN1 BNIP3L CALCOCO2 CDKN1B DRAM1 ERN1 GABARAPL1 GABARAPL2 HIF1A LAMP1 MAP1LC3A MAP1LC3B MTOR PIK3C3 RB1CC1 RHEB SQSTM1 TSC1 ULK1 ULK2 UVRAG

Column: 41467_2022_33946_MOESM12_ESM.xlsx-Fig_1b-Fig_1b_Autophagy-related_gene_lists_from_the_4_better-performing_databases
Genes (960): ABHD5 ABL1 ABL2 ABTB2 ACAT2 ACBD5 ACER2 ACKR5 ACLY ACP2 ACSL1 ACTL6B ADIPOQ ADRA1A ADRB2 AGER AGT AGTR1 AGTR2 AKT1 AKT2 AKT3 ALB AMBRA1 AMFR ANTXR2 ANXA7 APAF1 APOL1 APOL6 APP ARF6 ARNT ARPP19 ARSA ARSB ATF4 ATF6 ATG10 ATG101 ATG12 ATG13 ATG14 ATG16L1 ATG16L2 ATG2A ATG2B ATG3 ATG4A ATG4B ATG4C ATG4D ATG5 ATG7 ATG9A ATG9B ATIC ATM ATP13A2 ATP5IF1 ATP6V0A1 ATP6V0A2 ATP6V0B ATP6V0C ATP6V0D1 ATP6V0D2 ATP6V0E1 ATP6V0E2 ATP6V1A ATP6V1B1 ATP6V1B2 ATP6V1C1 ATP6V1C2 ATP6V1D ATP6V1E1 ATP6V1E2 ATP6V1G1 ATP6V1G2 ATP6V1H AURKA BAD BAG1 BAG3 BAG5 BAG6 BAIAP2 BAK1 BAX BBC3 BCKDHA BCL2 BCL2L1 BCL2L11 BCL2L2 BECN1 BECN2 BID BIRC2 BIRC5 BIRC6 BMF BMP1 BNIP1 BNIP3 BNIP3L BOK BRCA1 BST2 BTG1 C19orf12 C9orf72 CALCOCO2 CAMK1 CAMK4 CAMKK2 CAMP CANX CAPN1 CAPN10 CAPN2 CAPNS1 CASP1 CASP2 CASP3 CASP4 CASP8 CASP9 CAST CAT CATSPER4 CAV1 CCL2 CCND1 CCR2 CD38 CD4 CD46 CD84 CDAN1 CDC20B CDC37 CDH6 CDK2 CDK5 CDK5R1 CDKN1A CDKN1B CDKN2A CDKN2D CEBPB CENPK CFLAR CHEK1 CHMP2A CHMP2B CHMP3 CHMP4A CHMP4B CHMP4C CHMP6 CHMP7 CHRND CHUK CIP2A CISD1 CISD2 CLEC11A CLEC12A CLEC16A CLN3 CLTC CLU CNN1 COPZ1 COPZ2 COX5A CPS1 CPTP CPZ CRX CSF2 CSHL1 CSNK2A1 CSNK2A2 CSNK2B CTNNB1 CTSA CTSB CTSD CTSK CTSL CTSV CTTN CX3CL1 CXCL12 CXCR3 CXCR4 CYB5A CYBB DACT1 DAP DAP3 DAPK1 DAPK2 DAPK3 DAPL1 DCN DDIT3 DDIT4 DENND3 DEPP1 DEPTOR DHRSX DICER1 DIRAS1 DIRAS3 DLC1 DNAJA3 DNAJB1 DNAJB9 DNAJC19 DNM1L DPY30 DRAM1 DRAM2 DRD2 DRD3 DUSP4 DVL2 DYNLL1 DYNLL2 E2F1 EDEM1 EEF1A1 EEF1A2 EEF2 EEF2K EGFR EI24 EIF2AK2 EIF2AK3 EIF2AK4 EIF2B1 EIF2S1 EIF4EBP1 EIF4G1 EIF4G2 ELAPOR1 EMC6 EMP2 ENG ENTPD4 ENTREP3 EP300 EPG5 EPHB2 EPM2A EPO ERBB2 ERBIN ERCC4 ERFE ERN1 ERN2 ERO1A EVA1A EXOC1 EXOC2 EXOC4 EXOC7 EXOC8 EZH2 FADD FAS FBXL2 FBXL20 FBXO7 FBXW7 FEZ1 FEZ2 FGF23 FIS1 FKBP1A FKBP1B FLCN FLT3LG FN1 FNBP1L FOS FOXO1 FOXO3 FRMD5 FTH1 FTL FUCA2 FUNDC1 FUNDC2 FYCO1 FZD5 GAA GAB1 GABARAP GABARAPL1 GABARAPL2 GABBR2 GAL3ST3 GALNT2 GAPDH GATA4 GATD3 GBA1 GFAP GFER GHRL GJA4 GNAI3 GNRH2 GOLGA2 GOPC GPR18 GPR37 GPSM1 GRID1 GRID2 GRP GSK3A GSK3B GTF2IRD2 GTF2IRD2B GUK1 H3C14 H4C14 HAP1 HAX1 HBB HCAR2 HDAC1 HDAC10 HDAC2 HDAC4 HDAC5 HDAC6 HERC1 HGF HGS HIF1A HIVEP2 HK2 HMGB1 HMGB4 HMOX1 HNRNPA1 HNRNPC HRAS HS1BP3 HSF1 HSP90AA1 HSP90AB1 HSPA5 HSPA8 HSPB1 HSPB8 HSPG2 HTR2B HTRA2 HTT ICMT IDO1 IFI16 IFNA1 IFNA10 IFNA13 IFNA14 IFNA16 IFNA17 IFNA2 IFNA21 IFNA4 IFNA5 IFNA6 IFNA7 IFNA8 IFNG IFNGR1 IFT20 IFT88 IGF1 IGF1R IKBKB IKBKE IKBKG IL10 IL10RA IL11 IL17A IL1B IL2 IL24 IL3 IL33 IL4 IL6 ILRUN INS IRF8 IRGM ITGA3 ITGA6 ITGB1 ITGB4 ITPR1 KAT8 KDM4A KDR KERA KIF25 KIF5B KIF5C KLHL11 KLHL22 KLHL24 KLHL3 KLRF1 KRABD3 KRAS KRT18 LACRT LAMB1 LAMP1 LAMP2 LAMP3 LAMTOR1 LAMTOR2 LAMTOR3 LAMTOR4 LAMTOR5 LAPTM4B LARP1 LARS1 LCOR LDLR LEP LEPR LETM1 LETM2 LGALS8 LGALS9 LIX1 LIX1L LMX1B LRRK2 LRSAM1 LST1 LTBP4 LZTS1 MAF1 MAP1LC3A MAP1LC3B MAP1LC3B2 MAP1LC3C MAP1S MAP2K1 MAP2K2 MAP2K4 MAP2K7 MAP3K7 MAPK1 MAPK10 MAPK14 MAPK15 MAPK3 MAPK8 MAPK8IP1 MAPK9 MAPT MARK2 MBOAT4 MBTPS2 MCL1 MCOLN1 MCOLN3 MDH1 MDM2 MDM4 MEFV MEGF10 MET MFN1 MFN2 MFSD8 MID2 MITF MLST8 MMP10 MOCS2 MPP7 MRPL20 MRPL3 MSMP MT3 MTCL1 MTCL2 MTCL3 MTDH MTERF3 MTM1 MTMR14 MTMR3 MTMR8 MTMR9 MTOR MUL1 MVB12A MVB12B MYC MYD88 MYL3 MYOCD NACC1 NAF1 NAMPT NAT16 NBR1 NCF1 NCKAP1 NCOA4 NCR3 NDRG1 NEDD4 NEK7 NEU3 NFE2L2 NFKB1 NGF NHLRC1 NKX2-3 NLRC4 NLRP4 NLRP6 NLRX1 NOD1 NOD2 NOS1 NOS2 NOS3 NPC1 NPRL2 NPRL3 NQO1 NR1D1 NRBF2 NRBP2 NRG1 NRG2 NRG3 NSFL1C NUPR1 OCRL OLR1 OPTN OSTM1 P2RY13 P4HB PACS2 PAFAH1B2 PARK7 PARP1 PCGF1 PDK1 PDK2 PDK4 PDZD11 PEA15 PEG3 PELP1 PEX14 PEX3 PGAM5 PGK1 PGM1 PHF23 PIK3C2A PIK3C2B PIK3C3 PIK3CA PIK3CB PIK3R1 PIK3R2 PIK3R4 PIKFYVE PIM2 PINK1 PIP4K2A PIP4K2B PIP4K2C PKM PLA2G4A PLAA PLCE1 PLD1 PLD2 PLEKHF1 PLEKHG2 PLEKHM1 PLG PLIN2 PLIN3 PLK2 PLK3 POLDIP2 POLG PPARG PPARGC1A PPFIA4 PPM1D PPP1R15A PRKAA1 PRKAA2 PRKAB1 PRKAB2 PRKACA PRKAG1 PRKAG2 PRKAG3 PRKAR1A PRKCD PRKCQ PRKD1 PRKDC PRKN PRNP PRODH PROK2 PRXL2C PSAP PSEN1 PSME4 PTEN PTGER2 PTK2 PTK6 PTPA PTPN22 PWWP3A PXK PYCARD QSOX1 RAB11A RAB12 RAB1A RAB1B RAB23 RAB24 RAB27A RAB33B RAB39A RAB39B RAB3GAP1 RAB3GAP2 RAB5A RAB7A RAB8A RAC1 RAC3 RACK1 RAF1 RALB RALGAPB RAPGEF3 RASD2 RASIP1 RB1 RB1CC1 RELA RELL1 RETREG1 REV3L RGS19 RHEB RICTOR RIMS2 RIPK1 RIPK2 RMC1 RNASE1 RNASEL RNF152 RNF185 RNF41 RNF5 RNF7 ROCK1 ROCK2 ROS1 RPN2 RPS27A RPS6KB1 RPS6KB2 RPTOR RRAGA RRAGB RRAGC RRAGD RTF2 RUBCN RUFY4 RUNX3 RYR2 S100A8 S100A9 S1PR3 SAR1A SCD SCFD1 SCOC SDHB SEC22B SERPINA1 SERPINH1 SESN1 SESN2 SESN3 SGSM2 SH3BP4 SH3GLB1 SHC1 SIK2 SIRT1 SIRT2 SIRT6 SLC26A11 SLC33A1 SLC38A9 SMAD2 SMAD4 SMCR8 SMPD1 SMURF1 SMYD3 SNAI1 SNAP29 SNAPIN SNCA SNF8 SNRNP70 SNRPE SNX14 SNX32 SNX5 SNX6 SOAT1 SOD1 SOD2 SORCS2 SOX2 SP1 SPATA18 SPHK1 SPNS1 SPP1 SPTLC1 SPTLC2 SPTSSA SQSTM1 SRC SREBF1 SREBF2 SRPX ST13 ST8SIA4 STAM STAM2 STAT1 STAT3 STBD1 STIM1 STING1 STK11 STK38 STMN1 STUB1 STX12 STX17 SUMF1 SUPT20H SUPT5H SVIP SYNPO2 TAB2 TAB3 TACR2 TAS1R3 TBC1D10A TBC1D10B TBC1D10C TBC1D14 TBC1D16 TBC1D17 TBC1D25 TBC1D4 TBC1D5 TBC1D7 TBC1D9 TBC1D9B TBK1 TCHP TCIRG1 TECPR1 TECPR2 TFAP2C TFE3 TFEB TGFB1 THBS2 THPO TICAM1 TICAM2 TIGAR TLCD4 TLK2 TLR1 TLR3 TLR4 TLR5 TLR6 TLR7 TLR8 TLR9 TM9SF1 TMBIM6 TMEM150A TMEM150B TMEM150C TMEM208 TMEM230 TMEM41B TMEM59 TMEM74 TNF TNFRSF10B TNFSF10 TOLLIP TOMM20 TOMM22 TOMM40 TOMM5 TOMM6 TOMM7 TOMM70 TOP1MT TOP2A TP53 TP53INP1 TP53INP2 TP63 TP73 TPCN1 TPCN2 TRAF2 TRAPPC8 TREM2 TRIB3 TRIM13 TRIM17 TRIM21 TRIM22 TRIM5 TRIM65 TRIM8 TRPM3 TSC1 TSC2 TSG101 TSPO TUFM TUSC1 UBA52 UBAP1 UBASH3B UBB UBC UBQLN1 UBQLN2 UBQLN4 UBR4 UBXN2A UBXN2B UBXN6 UCHL1 UCP2 ULK1 ULK2 ULK3 USP10 USP13 USP19 USP30 USP33 USP9Y UVRAG VAMP3 VAMP7 VAMP8 VCP VDAC1 VEGFA VHL VMP1 VPS11 VPS13A VPS13C VPS13D VPS16 VPS18 VPS25 VPS26A VPS26B VPS28 VPS33A VPS35 VPS36 VPS37A VPS37B VPS37C VPS37D VPS39 VPS41 VPS4A VPS4B VPS51 VTA1 VTI1A VTI1B WAC WASHC1 WDFY3 WDR24 WDR41 WDR45 WDR45B WDR6 WDR81 WIPI1 WIPI2 XBP1 XPA XPO1 YAP1 YOD1 YWHAQ YWHAZ ZBTB24 ZC3H12A ZFYVE1 ZKSCAN3 ZMPSTE24 ZNF416 ZNF554 ZNF599 ZNF831

Column: 41467_2022_33946_MOESM12_ESM.xlsx-Fig_3c-Unnamed_2
Genes (197): ACP5 ADAM9 ALDH3A1 ANKRD44 ANXA3 APOL4 ATM ATP8B1 BACH2 BARD1 BCL2 BICC1 BLK BNC1 C19orf33 C1orf116 CAP2 CARMIL2 CCR2 CD2 CD247 CD38 CD3D CD3E CD3G CD52 CD7 CD79A CD84 CDC25A CDH3 CDT1 CHI3L2 CITED1 CLDN3 CLEC11A CLIC3 CLIP4 COL17A1 COL7A1 CPXM1 CRIM1 DDN DKK1 DMKN DOCK11 DSP DUSP2 DUSP4 E2F2 EDNRB EGFR ELF1 ELK3 EPHA2 EPN3 EPPK1 ETV4 EVI2A FCHO2 FGFBP1 FKBP10 FMN1 FOSL1 FRMD6 FUT7 FXYD3 GAS2L3 GJB1 GJB3 GJB6 GLUD2 GNA11 GPM6B GPR143 GPR176 GULP1 HAS3 HES4 HFE HLA-DOA IER5L IGF2BP2 IGFBP6 IKZF3 IL2RG IL6ST INPP4B IQGAP2 ITGB6 JCHAIN KIAA1958 KIF1A KRT13 KRT15 KRT19 KRT5 KRT6A LAD1 LAMA3 LAX1 LCN2 LIMD2 LPCAT2 LST1 LTB MAL2 MCM10 MDN1 MEI1 MIA MMP13 MS4A1 MYB MYLK N4BP2 NFATC1 NNMT P2RX1 P2RX7 P2RY10 P2RY11 PEA15 PHLDA1 PHLDA2 PI3 PIK3CG PKP3 PLPP2 POU2AF1 PPL PRKCB PROM2 PRR15L PTHLH PTPN7 PTPRC PTPRCAP PXK PYHIN1 RAD54L2 RAPGEF6 RASEF RBL1 RBM15 RGS18 RHOV RHPN2 RIPOR2 S100A14 S100A2 SACK1B SDC1 SEMA3C SEPTIN1 SERTAD4 SFMBT2 SFN SHPRH SIT1 SLC16A6 SLC24A5 SLC38A5 SLPI SMIM24 SNX12 SOX10 SPRR1A SPRR1B SYK SYTL2 TACSTD2 TCL1A TGFBR2 TGM5 TIMP1 TIPE2 TLR10 TLR7 TMEM40 TMPRSS4 TNFRSF17 TNFSF13B TRAF3IP3 TRAT1 TSPO UEVLD UGCG UGT3A2 VPS13C WNT7B YIPF6 ZEB2 ZNF296 ZNF430 ZNF462 ZNF689

Column: 41467_2022_33946_MOESM12_ESM.xlsx-Fig_5b-Unnamed_3
Genes (630): AADACL3 AADACL4 ACD ACP1 ACTB ACTL8 ADAMTSL4 ADNP2 AGMAT AGRP AGTRAP AHDC1 AIFM3 AIMP2 AKR7A2 AKR7A3 AKR7L ALDH4A1 ALG10 ALG10B ALKAL2 ALPL ANGPTL7 ANKRD20A1 ANKRD61 ANKS1B ANO9 ANP32E AP5B1 APH1A AQP11 ARHGEF10L ARHGEF19 ARID1A ARL2 ARVCF ASAP3 ATG2A ATG4B ATP13A2 ATP6V0D1 AUNIP B3GNT9 B4GALNT3 B4GALNT4 BATF2 BCAS2 BEAN1 BET1L BID BOK BRD4 C16orf86 C1QA C1QB C1QC C1orf167 C1orf54 C22orf39 CA14 CA7 CAMK2N1 CAPN1 CAPZA2 CAPZB CARMIL2 CASP9 CASZ1 CATSPER4 CBFB CCDC116 CCDC77 CCDC85B CCND1 CCT8L2 CCZ1 CD164L2 CD52 CDA CDC42 CDC42BPG CDC42EP2 CDC45 CDCA5 CDH11 CDH16 CDH5 CDKN2B CDKN2C CELA2A CELA2B CELA3A CELA3B CENPT CEP85 CES2 CES3 CES4A CFAP107 CFL1 CHL1 CIAO2B CIART CIMAP1A CIROZ CKLF CLCN6 CLCNKA CLCNKB CLDN5 CLIC4 CLNS1A CLSTN1 CLTCL1 CMTM1 CMTM2 CMTM3 CMTM4 CNKSR1 CNR2 CNTN4 CNTN6 CNTNAP3 CNTNAP3B COMT CORT CPLANE2 CPM CPNE8 CPSF6 CRBN CRKL CROCC CRYBG2 CSMD1 CSMD3 CTCF CTDP1 CTNNBIP1 CTNND2 CTRC CTRL CTSW CYTH3 D2HGDH DAGLB DCAF5 DDI2 DDOST DDX28 DFFA DGCR2 DGCR6 DGCR6L DGCR8 DHDDS DHRS3 DISP3 DNAJC16 DPEP2 DPEP3 DPF2 DRAXIN DTYMK DUS2 DYNC1LI2 E2F2 E2F4 ECE1 ECM1 EDC4 EFEMP2 EFHD2 EFNA5 EHBP1L1 EHD1 EIF2AK1 EIF4G3 ELFN1 ELMO3 ELOA EMC1 ENKD1 ENSA EPHA2 EPHA6 EPHA8 EPHB2 ERBB2 ESRP2 ESS2 EXOC3L1 EXOSC10 EXTL1 F10 FAAP24 FAM110C FAM110D FAM131C FAM220A FAM43B FAM76A FAM89B FAT1 FAU FBLIM1 FBXL8 FBXO2 FBXO42 FBXO44 FBXO6 FCN3 FGR FHAD1 FHOD1 FIBP FLRT3 FOSL1 FOXD4L3 FOXD4L4 FOXD4L5 FOXD4L6 FRMD8 FSCN1 FUCA1 GAL3ST2 GALE GARIN6 GBE1 GCSAML GFOD2 GGTLC3 GMDS GNB1L GOLPH3L GP1BB GPATCH3 GPHA2 GPN2 GPR3 GPR31 GRHL3 GRID2 GRID2IP GSC2 HIC2 HIRA HMGCL HMGN2 HNRNPCL1 HNRNPR HP1BP3 HS1BP3 HSBP1L1 HSD11B2 HSF4 HSPB7 HSPG2 HTR1D HTR6 ID3 IFFO2 IFI6 IFITM1 IFITM2 IFITM3 IFITM5 IFNLR1 IGSF21 IKBKB IL22RA1 IL5RA ING5 IQSEC3 IRAK2 KAT5 KAZN KCNG2 KCNK7 KCTD19 KDELR2 KDF1 KDM1A KDM5A KIAA2013 KIF17 KIF1B KLHDC7A KLHL22 KMT2C KRAS LACTBL1 LCAT LDLRAD2 LDLRAP1 LIN28A LOC102724197 LRP1B LRRC36 LRRC38 LRRC4C LTBP3 LTO1 LUZP1 LYPLA2 LZIC LZTR1 MACO1 MACROD2 MAD2L2 MAJIN MAN1C1 MAP3K11 MAP3K6 MAPK1 MASP2 MATCAP1 MCL1 MDM2 MECP2 MED15 MET MFAP2 MFN2 MICOS10 MIIP MIXL1 MRPL40 MRPL49 MRPS21 MRTO4 MTA1 MTFR1L MTHFR MTOR MUL1 MUS81 MYOM3 MYRFL NAALADL1 NAE1 NBL1 NBPF1 NBPF3 NCMAP NECAP2 NEU4 NFATC1 NFATC3 NINJ2 NIPAL3 NLRP6 NMNAT1 NOL3 NPPA NPPB NR0B2 NRN1L NUDC NUTF2 OCM OR11H1 OR5AU1 OTUD3 OVOL1 P2RX6 PADI1 PADI2 PADI3 PADI4 PADI6 PAFAH2 PAQR7 PARD3B PARD6A PARD6G PAX7 PCNX3 PDCD1 PDE4D PDIK1L PDP2 PDPN PEX14 PEX26 PGD PGGHG PGM5 PHAF1 PI4KA PIGV PIK3CD PINK1 PITHD1 PKP3 PLA2G15 PLA2G2A PLA2G2C PLA2G2D PLA2G2E PLA2G2F PLA2G5 PLEKHG4 PLEKHM2 PLOD1 PMS2 PNRC2 POLA2 POLB POTED POTEH PPIL2 PPP1R8 PPP2R5B PRAMEF1 PRAMEF10 PRAMEF11 PRAMEF12 PRAMEF13 PRAMEF14 PRAMEF15 PRAMEF17 PRAMEF18 PRAMEF19 PRAMEF2 PRAMEF20 PRAMEF22 PRAMEF4 PRAMEF5 PRAMEF6 PRAMEF7 PRAMEF8 PRAMEF9 PRDM2 PRKN PRMT7 PRODH PRPF3 PSKH1 PSMB10 PSMD13 PTDSS2 PTPRD PUM2 PXDN QKI QSER1 RAB3IP RAC1 RANBP1 RANBP10 RAP1GAP RBFA RBP7 RCAN3 RCC2 RELA RHCE RHD RHOB RHPN2 RIC8A RIMBP3 RIMBP3B RIMBP3C RIPOR1 RNASEH2C RNF186 RNF216 RPA2 RPL11 RPRD2 RPS6KA1 RRAD RSPH10B RSRP1 RTL10 RTN4R RUNX3 SAC3D1 SCARF2 SCGB1C1 SCYL1 SDC1 SDF2L1 SDHB SELENON SEPTIN5 SERPIND1 SETMAR SFN SH2D5 SH3BGRL3 SH3YL1 SIGIRR SIPA1 SIRT3 SLC12A4 SLC25A1 SLC25A33 SLC25A34 SLC25A45 SLC30A2 SLC66A1 SLC66A2 SLC6A12 SLC6A13 SLC7A4 SLC7A6 SLC7A6OS SLC9A1 SLC9A5 SMPD3 SMPDL3B SNAP29 SNTG2 SNX15 SNX32 SOX5 SPATA21 SPATA31A1 SPATA31A3 SPATA31A5 SPATA31A6 SPATA31A7 SPDYC SPEN SPON2 SRARP SRM SRRM1 SRSF10 STMN1 STPG1 STX12 SYF2 SYT10 SYTL1 SYVN1 SZRD1 TANGO2 TARDBP TARS2 TAS1R2 TBX1 TCEA3 TENT5B TERB1 TEX22 TEX46 TFDP1 THAP11 THAP4 THAP7 THEMIS2 THOC1 TIGD3 TK2 TM7SF2 TMCO4 TMEM191C TMEM201 TMEM208 TMEM222 TMEM50A TMEM51 TMEM82 TNFRSF1B TNFRSF8 TPO TPPP3 TPTE TRADD TRIM63 TRMT2A TRNP1 TRNT1 TSNAXIP1 TSSK2 TTLL2 TUBA8 TUBB8 TXNL4A TXNRD2 UBE2L3 UBE4B UBIAD1 UBR4 UBXN10 UBXN11 UFD1 ULK4 UNC93A USP14 USP18 USP22 USP42 USP48 UTF1 VENTX VHL VPS13D VPS51 VWA5B1 WASF2 WDTC1 WNK1 WNT4 WWOX XKR3 YDJC YPEL1 ZBTB17 ZBTB40 ZDHHC1 ZDHHC18 ZDHHC8 ZFPL1 ZMYND11 ZNF217 ZNF436 ZNF593 ZNF658 ZNF683 ZNF703 ZNF74 ZNG1E ZNG1F ZNHIT2 ZNRD2

Column: 41467_2022_33946_MOESM12_ESM.xlsx-Fig_5c-Unnamed_3
Genes (13): BRD4 CCND1 CD52 CDKN2B CRKL EPHA8 ERBB2 KRAS MCL1 MET MTOR PDCD1 TNFRSF8

Column: 41467_2022_33946_MOESM12_ESM.xlsx-Fig_6-Unnamed_4
Genes (32): AKT3 ALK AR ATM ATR BRAF BRD4 BTK CSF1R DDR1 DDR2 EGFR ERBB2 FGFR3 FLT1 FLT3 ITK KDR KIT LCK MAP2K2 MAPK11 MCL1 MET MTOR PDGFRA PIK3CA RET SRC TNFSF11 TOP2A TYMS

Column: 41467_2022_33946_MOESM12_ESM.xlsx-Supplementary_Fig_2a-Unnamed_1
Genes (106): ADAM9 ANKRD44 ANXA3 ATM ATP8B1 BACH2 BCL2 BICC1 BLK C19orf33 CAP2 CARMIL2 CD2 CD247 CD38 CD3D CD3E CD3G CD52 CD7 CD79A CD84 CDC25A CHI3L2 CLEC11A CLIP4 COL7A1 CRIM1 DKK1 DOCK11 DSP DUSP2 E2F2 EGFR ELF1 EPHA2 EVI2A FCHO2 FKBP10 FOSL1 FRMD6 GAS2L3 GNA11 GULP1 HLA-DOA IER5L IGF2BP2 IGFBP6 IKZF3 IL2RG IL6ST IQGAP2 JCHAIN KRT19 LAX1 LIMD2 LST1 LTB MDN1 MS4A1 MYB MYLK N4BP2 NFATC1 NNMT P2RX1 P2RY10 PEA15 PHLDA1 PHLDA2 PIK3CG PLPP2 POU2AF1 PRKCB PTPN7 PTPRC PTPRCAP PXK PYHIN1 RAD54L2 RBL1 RBM15 RGS18 RHPN2 RIPOR2 SDC1 SEMA3C SEPTIN1 SFMBT2 SFN SHPRH SIT1 SMIM24 TCL1A TIPE2 TLR10 TLR7 TNFRSF17 TRAF3IP3 TRAT1 UEVLD UGCG VPS13C YIPF6 ZNF430 ZNF462

Column: 41467_2022_33946_MOESM12_ESM.xlsx-Supplementary_Fig_2b-Unnamed_1
Genes (40): ACP5 BARD1 CD3D CD7 CITED1 DUSP4 E2F2 EDNRB ELK3 EPHA2 ETV4 FMN1 FOSL1 FXYD3 GJB1 GLUD2 GPM6B GPR143 IGF2BP2 IL2RG INPP4B LPCAT2 LST1 MIA MYB N4BP2 P2RX1 P2RX7 PHLDA1 PHLDA2 PRKCB PTPN7 SHPRH SLC16A6 SLC24A5 SOX10 TGFBR2 TIMP1 TIPE2 TSPO

Column: 41467_2022_33946_MOESM12_ESM.xlsx-Supplementary_Fig_2c-Unnamed_1
Genes (36): BCL2 C19orf33 CARMIL2 CD38 CD52 CD79A E2F2 EPHA2 GNA11 IL2RG KIF1A LAX1 LIMD2 MYB NFATC1 P2RX1 PHLDA1 PHLDA2 PIK3CG PLPP2 POU2AF1 PRKCB PTPN7 PTPRC PTPRCAP RAD54L2 RHPN2 RIPOR2 SDC1 SEPTIN1 TCL1A TIPE2 TRAF3IP3 ZNF296 ZNF430 ZNF462

Column: 41467_2022_33946_MOESM12_ESM.xlsx-Supplementary_Fig_6c-Supplementary_Fig_6c_Differentially_expressed_gene_lists_for_etoposide_rapamycin_vs_etoposide_in_A375_and_SK-MEL-28
Genes (1176): A2M ABAT ABCA1 ABCA12 ABCB4 ABCG2 ABLIM2 ABTB1 ABTB2 ABTB3 ACAN ACP3 ACP5 ACSBG1 ACSL5 ACTBL2 ADAM12 ADAM19 ADAM8 ADAMTS13 ADAMTS16 ADAMTS9 ADAP1 ADARB1 ADGRG5 AFF3 AGAP2 AGTR1 AJAP1 AJM1 AJUBA AK4 AKAP12 AKR1B1 AKR1B10 AKR1C1 AKR1C2 AKR1C3 ALDOC ALPG ALPK1 ALPK2 ALPP AMH AMOTL2 ANK3 ANKEF1 ANKHD1 ANKHD1-EIF4EBP3 ANKRD1 ANKRD33B ANKRD6 ANO1 ANXA8 ANXA9 APBA1 APOBEC3G APOBEC3H APOE AQP3 AR AREG ARFGEF3 ARHGAP18 ARHGAP22 ARHGAP26 ARHGAP29 ARHGAP42 ARHGDIB ARID3B ARLN ARPIN-AP3S2 ARRB1 ARTN ASB16 ASB2 ASF1B ASIC3 ASS1 ATAD2 ATG16L2 ATG4C ATP1B2 ATP2B1 ATP6V1A ATP8A1 AURKB AXIN2 AXL B3GAT1 BAHCC1 BARD1 BARX1 BCL11B BEGAIN BGN BHLHE40 BHLHE41 BIRC3 BIVM BMP2 BMP4 BMP6 BMP7 BMPR1B BNIP3 BRINP2 BRME1 BST1 BST2 C11orf91 C15orf62 C17orf67 C1QTNF12 C1S C1orf226 C1orf35 C21orf58 C2orf72 C3 C3AR1 C4orf33 C6orf141 C9orf40 CA12 CA13 CA8 CA9 CABLES2 CADM3 CALHM3 CAPS2 CARD10 CARD11 CARMIL2 CASKIN1 CASP10 CASTOR1 CBLN3 CBX2 CCDC112 CCDC144A CCDC33 CCDC57 CCDC78 CCDC80 CCDC85B CCDC9B CCL1 CCNA1 CCNA2 CD163L1 CD93 CDC25C CDC45 CDCA5 CDCA7 CDH10 CDH15 CDH3 CDKN1C CDS1 CDT1 CECR2 CENPF CENPH CENPW CEP70 CEP72 CEP76 CERS4 CES4A CFI CGN CGNL1 CHAF1A CHI3L2 CHN1 CHRNA6 CHRNE CHST1 CHST11 CHST15 CHST2 CHST6 CHTF18 CIB2 CIDEC CILK1 CIT CITED2 CKAP2L CLCA2 CLCF1 CLDN12 CLDN4 CLEC2B CLEC2D CLIP2 CLSPN CNTF CNTN1 COL14A1 COL15A1 COL17A1 COL22A1 COL4A4 COL4A6 COL5A3 COL6A3 COL8A1 COLEC12 COLQ CORO1A COXFA4L3 CPA4 CPAP CPM CPNE7 CPVL CRB2 CREB3L4 CRISPLD2 CRMP1 CRYBG1 CSF1 CSF2 CSPG4 CSPG5 CSRNP3 CST7 CTSF CTSK CTSV CXADR CXCL10 CXCL2 CXCL3 CYB5R2 CYP1A1 CYP4F3 CYTH4 DBNDD2 DCN DDIT4 DDX11 DDX60L DEPP1 DHCR7 DIAPH3 DIPK1B DKK3 DMBT1 DMKN DMPK DNAH9 DNAJB5 DNAJC7 DNLZ DOCK11 DOCK2 DOCK4 DPH5 DPP4 DPYSL2 DRD2 DRD4 DSC2 DSC3 DTL DUSP8 DYNC2I2 DYSF E2F1 E2F2 EBF4 EBI3 ECE1 EDIL3 EEF1D EEF2 EFNA3 EFR3B EGF EGR1 EGR2 EHF EIF3F ELAPOR1 ELN EME1 ENGASE ENO2 ENPP2 EPAS1 EPHA7 EPHB3 EPHB6 EPPK1 ERFE ESM1 ESPL1 ETFDH ETFRF1 ETS1 EVC EXO1 EXOC3L2 EYS FAM110A FAM111B FAM124A FAM162A FAM167A FAM167B FAM187A FAM20A FAM234B FAM43A FAM47E-STBD1 FANCA FANCB FANCE FANCG FAT1 FAXC FBF1 FBXO16 FBXO2 FBXO27 FBXO32 FCRLA FERMT1 FGF1 FGF12 FGF13 FGF14 FGF7 FGFBP2 FGFR1 FHDC1 FIGN FJX1 FKBP1B FLNA FLT1 FN1 FNBP1L FOSB FOSL1 FOXC2 FOXD3 FOXD4 FOXF1 FOXF2 FOXM1 FRAS1 FRAT1 FREM1 FREM2 FRG2 FRMD6 FRMPD4 FRS3 FRY FXYD3 FYB1 FZD1 FZD8 GABRA2 GAP43 GAREM2 GAS1 GAS6 GATA6 GBGT1 GBP2 GDA GDF15 GDPD1 GGACT GIGYF1 GINS2 GJA5 GJB1 GLDC GLI2 GLIPR1 GLIS2 GLP2R GNB3 GNE GNPDA1 GPC4 GPD1 GPNMB GPR155 GPR55 GPRC5B GPRC5C GPX3 GRAP2 GRIN2B GRIP2 GSTT2 GTSE1 GXYLT2 H1-10 H2AX H2BC11 HAP1 HAPLN3 HAS2 HASPIN HAUS4 HBA1 HCN1 HCN2 HDDC3 HES6 HEY1 HEY2 HID1 HIF1A HK2 HKDC1 HMGA1 HMGA2 HMGB2 HNRNPA1L3 HPCAL4 HRCT1 HRNR HSD17B3 HSPA5 HSPG2 HYI ID4 IDH1 IDI1 IDUA IFI30 IFIT1 IFT27 IGF1R IGFBP2 IGFBP5 IGFBP6 IGFN1 IGSF9B IKZF2 IL18 IL1A IL1B IL21R IL24 IL36RN IL37 INAVA INHBA INMT INO80B INPP5D INPP5E INTS6L IRF1 IRF4 IRF5 IRF9 IRS1 IRS2 IRX3 IRX5 ISLR ISM1 ITGA1 ITGA10 ITGA11 ITGA4 ITGA9 ITGB2 ITGB4 ITIH6 JUP KALRN KCNC4 KCNF1 KCNG1 KCNJ12 KCNK3 KCNMA1 KCNMB4 KCTD12 KDM6B KHDRBS3 KIAA0513 KIAA0586 KIAA1217 KIF15 KIF18B KIF22 KIF24 KIF2C KIF5A KIF6 KIFC1 KITLG KLF2 KLF7 KLF9 KLK6 KLRG1 KRT12 KRT15 KRT16 KRT23 KRT6B KRT6C KRTAP2-3 L1CAM LAMA1 LAMB3 LAMTOR3 LAPTM5 LCE1D LCN2 LCP1 LCTL LDB2 LDHA LDHC LDLRAD3 LENG9 LEPR LETM2 LFNG LGALS7B LIMA1 LIME1 LIMS3 LIPH LMNB1 LMTK1 LNX1 LOXL2 LOXL4 LPAR5 LPCAT2 LRAT LRFN5 LRIG3 LRP1B LRRC15 LRRC17 LRRCC1 LRRK1 LSM6 LTB4R2 LTBP1 LUM LURAP1L LY6K LYPD3 LYST LYZ LZTS1 MAB21L1 MAFB MAFF MAFK MALT1 MAMDC4 MAN2C1 MAOB MAP1A MAP1LC3A MAP2K6 MAP3K9 MBL2 MCF2L2 MCM10 MCM2 MCM5 MCM6 MCM7 MCRIP1 MDGA1 ME1 MED30 MEFV MEGF10 MEGF6 MERTK MEX3B MFNG MGAM MGAM2 MGP MICAL2 MINDY1 MISP MKI67 MLLT6 MMP1 MMP10 MMP19 MMP3 MMP8 MMP9 MN1 MNMIP1 MOCOS MOG MOK MOXD1 MPST MRPL36 MSC MSMO1 MSX2 MTSS1 MTUS1 MTUS2 MUC1 MUC5AC MUC5B MUTYH MXD3 MYBL2 MYH15 MYL5 MYL9 MYO1B MYO1G MYORG MYRF MZT2A N4BP3 NAMPT NCALD NCAPH NCAPH2 NCKIPSD NDC80 NDOR1 NDRG1 NDRG2 NEBL NECAB1 NECTIN4 NEFL NEIL3 NEMP1 NFE2 NFE2L3 NFIB NIM1K NIPAL4 NKD1 NKD2 NLE1 NLRP10 NLRP3 NMNAT2 NNMT NOP53 NOS1AP NOX4 NPIPA5 NPIPB11 NPTX2 NR4A2 NRG1 NRN1 NRTN NSD2 NTM NTSR1 NUAK2 NUP210 NUTM2A NUTM2D NWD1 OASL OCA2 ODC1 OIP5 OLFML2B OLFML3 ONECUT2 OPHN1 OSBP2 OSBPL5 OSMR OTOGL OTULINL P2RX7 P2RY6 P3H2 P4HA2 PADI3 PADI4 PAEP PAK6 PAM16 PANX2 PAPPA PAQR3 PAQR8 PARM1 PASK PAX8 PCDH10 PCDH17 PCDH18 PCDH7 PCDHAC1 PCDHB4 PCDHGA3 PCDHGA6 PCDHGB7 PCOLCE2 PCSK1 PCSK2 PCSK5 PCYT1B PDE2A PDE4B PDE5A PDE6A PDE7B PDGFA PDGFB PDGFRL PDK1 PDK3 PDK4 PDP1 PDZD4 PDZD7 PDZK1 PELI2 PEX5L PGAM1 PGAP1 PGGHG PGK1 PGM2L1 PHACTR1 PHEX PHF10 PHF21B PI15 PI3 PIGA PIK3C2B PIK3R3 PIM1 PIMREG PINLYP PIP5KL1 PITPNM2 PKMYT1 PKN3 PLAGL1 PLB1 PLCD4 PLD1 PLEC PLEK2 PLEKHA2 PLEKHA7 PLEKHG6 PLIN2 PLK1 PLOD2 PLP1 PLPP4 PLXNA1 PLXND1 PMEPA1 PNCK POLD1 POLE POLQ PON2 PORCN POTEF POU3F2 PPAN PPDPF PPFIA4 PPM1E PPM1J PPM1K PPM1L PPP1R14C PPP1R16B PPP1R26 PPP1R3F PPP2R2B PPP2R3B PPP4R4 PRC1 PRDM1 PRELP PRICKLE1 PRICKLE2 PRIM1 PRKAR2B PRKG1 PRMT9 PROM1 PROS1 PROSER2 PRR11 PRRG4 PRRT2 PRRT3 PRRX1 PRSS33 PRSS35 PRUNE2 PRX PSCA PTGES PTGS1 PTP4A3 PTPN21 PTPRE PTPRH PTPRJ PTPRZ1 PXDC1 QPRT RAB30 RAB3B RAC2 RAD51 RAD54L RAET1L RAP1GAP RAP1GAP2 RAPGEF1 RAPGEF3 RAPGEF4 RAPH1 RARB RASD1 RASGRP1 RBFOX3 RBPMS RCAN1 RCVRN REPS2 REX1BD RGS12 RGS16 RGS5 RGS8 RHOF RHOQ RHPN2 RIDA RIMKLA RIPOR2 RLBP1 RMI2 RNASEH2A RNF128 RNF152 RNF224 RNF43 ROBO2 ROM1 ROPN1 ROR1 ROS1 RPL10 RPL12 RPL13 RPL13A RPL14 RPL17 RPL26 RPL28 RPL3 RPL31 RPL36A RPL37 RPL8 RPS15A RPS2 RPS6KA2 RPS6KA5 RPS8 RPS9 RRM2 RTL1 RTL9 RTN1 RTN4RL1 RUNX2 S100A2 S100A3 S100A5 S100P SAA1 SAA2 SACK1D SAMD11 SAMD14 SBK1 SCART1 SCD SCEL SCIN SCNN1D SCUBE3 SDC2 SDC3 SDK1 SEL1L3 SELPLG SEMA3C SEMA3E SERINC2 SERPINA3 SERPINA5 SERPINB2 SERPINB7 SERPINE2 SERPINF1 SERPINI1 SERTAD4 SESN3 SFN SGMS2 SH2D1B SHANK1 SHC2 SHC4 SHE SHF SIX5 SKA3 SKIDA1 SLAMF9 SLC12A7 SLC12A8 SLC14A1 SLC16A6 SLC16A8 SLC17A5 SLC19A3 SLC1A1 SLC1A4 SLC24A3 SLC25A6 SLC26A1 SLC26A4 SLC29A4 SLC2A4RG SLC30A10 SLC34A3 SLC43A2 SLC46A3 SLC49A3 SLC4A4 SLC52A1 SLC7A8 SLITRK2 SMAP2 SNAP25 SNCA SNCG SNTB1 SOCS3 SORBS3 SORCS1 SORT1 SOX18 SOX8 SP140 SPAG4 SPANXB1 SPARC SPC24 SPEF2 SPN SPOCD1 SPON2 SPP1 SPRR2D SPRY1 SPRY3 SPSB3 SPTBN5 SRGN SRPX2 SRRM3 ST3GAL1 ST8SIA4 ST8SIA5 STARD4 STBD1 STC1 STC2 STK32B STKLD1 STMN1 STON2 STX3 STYK1 SULT1A1 SULT1A3 SULT1A4 SULT1B1 SUSD2 SV2C SYBU SYCP2L SYNJ2 SYNM SYT1 SYT12 SYTL1 TACR2 TAF13 TAFA2 TAFA3 TAGLN3 TAS1R3 TBC1D8 TBC1D8B TCF19 TCF7 TCN1 TCOF1 TEDC1 TEDC2 TELO2 TEN1 TENT5A TENT5C TET1 TF TFAP4 TFF2 TFF3 TFRC TGFB1I1 TGFBI TGM2 TGM5 THBS1 TIAM1 TIE1 TINCR TK1 TLE2 TLE3 TLL2 TLNRD1 TM4SF18 TMC6 TMED7-TICAM2 TMEM100 TMEM117 TMEM154 TMEM178B TMEM184A TMEM200B TMEM203 TMEM255A TMEM255B TMEM45A TMEM63C TMEM87B TMEM88 TMPRSS3 TMSB4X TMTC1 TNC TNFRSF10C TNFRSF11A TNFRSF19 TNFRSF25 TNFRSF9 TNFSF14 TNIK TONSL TOP1MT TP73 TPRN TPTE TRAPPC6A TREM1 TREM2 TRHDE TRIB2 TRIM51 TRIM6 TRIM9 TRIML2 TROAP TRPM3 TRPM8 TSNARE1 TSPAN1 TSPEAR TSSK6 TTC28 TTC39A TTLL7 TUBB4A TVP23C-CDRT4 TWIST2 UBALD1 UBE2C UCKL1 UCP2 UGP2 UGT2B7 UHRF1 UNC13A UNC13D UNC5D UPK3BL1 UQCC3 UTP14C VAT1L VCAN VDR VLDLR VSNL1 VWA1 VWA5A VWA7 WDR90 WDR97 WTIP WWC3 XYLT1 YJEFN3 ZBTB12 ZC3H11A ZC3H12C ZFP41 ZGLP1 ZGPAT ZGRF1 ZNF114 ZNF208 ZNF22 ZNF23 ZNF362 ZNF367 ZNF469 ZNF488 ZNF496 ZNF521 ZNF570 ZNF581 ZNF618 ZNF619 ZNF629 ZNF774 ZNF853 ZNF93 ZP1 ZP4 ZSCAN32 ZSWIM4 ZSWIM5 ZWINT

Column: 41467_2022_33946_MOESM12_ESM.xlsx-Supplementary_Fig_6d-Unnamed_1
Genes (6): BNIP3 DDIT4 EGF FGF1 PPP2R2B SFN
